Gene lists read by software from the paper's tables and supplementary files (Rummagene). Names were converted to human gene symbols, whatever the organism studied; row order is not kept.

Genes (6): TEK, CASP3, GNAQ, BAX, ANGPT2, GAPDH
Column: DataSheet1.docx-0-Gene_name

Paper: PMC12411732
